Paper: PMC3376184
Source: Rummagene, which extracts columns of genes from supplementary tables. Genes are given as human symbols even where the study used another organism, and not in the table's order.

Column: v1.xml-Table_3-Gene
Genes (16): NOTCH4 BCR ESR1 COMT NRG1 DRD3 BDNF GAD1 GABRA4 GRID2 ERBB4 HTR7 NRG3 DNMT1 WNT2 DISC1

Column: v1.xml-Table_3-Unnamed_7
Genes (12): STXBP6 SNTG1 NRG1 DISC1 AMOTL1 WDR70 EPB41L4B RRM2 SCN4A PADI4 SH3GL3 ATP10D
